Paper: PMC12432374
Gene lists read by software from the paper's tables and supplementary files (Rummagene). Names were converted to human gene symbols, whatever the organism studied; row order is not kept.

Column: mmc1.pdf-2-CXCR3; mmc4.pdf-32-CXCR3
Genes (7): KLRF1, TIGIT, CXCR5, NCAM1, CD96, KLRG1, ICOS

Column: mmc1.pdf-3-CD10_6; mmc4.pdf-33-CD10_6
Genes (19): CXCR5, ICOS, SELL, KLRB1, KLRG1, CXCR3, CD28, FAS, TNFRSF9, CD96, PTGDR2, NCAM1, CD38, CCR6, TIGIT, CD34, CD69, CD27, KLRF1

Column: mmc1.pdf-9-CXCR3; mmc4.pdf-39-CXCR3
Genes (8): CXCR5, CCR6, KLRB1, KLRG1, IL3RA, KLRF1, MME, PTGDR2

Column: mmc1.pdf-12-CCR6; mmc4.pdf-42-CCR6
Genes (13): SELL, TIGIT, KLRF1, CD226, CD96, KLRG1, ICOS, CD28, CD34, NCAM1, KLRB1, PTGDR2, IL3RA

Column: mmc1.pdf-12-Unnamed_5; mmc4.pdf-42-Unnamed_5
Genes (5): CCR6, CR2, CD38, CXCR5, CD69

Column: mmc1.pdf-13-Unnamed_2; mmc4.pdf-43-Unnamed_2
Genes (12): ITGAX, PTPRC, FCGR3A, NKG7, CD19, CD3E, IL3RA, CD14, MS4A1, CD27, MZB1, GZMB

Column: mmc1.pdf-15-SIGLEC1; mmc4.pdf-45-SIGLEC1
Genes (5): SOCS1, STAT3, IRF9, SOCS3, USP18

Column: mmc1.pdf-117-IL17A; mmc4.pdf-147-IL17A
Genes (7): CCR6, BCL6, CXCR5, FOXP3, ICOS, CTLA4, IL2RA

Column: mmc1.pdf-117-LTB; mmc4.pdf-147-LTB
Genes (7): CCL4, HOPX, CXCL13, CRTAM, IFNG, CCL3, KLRC2

Column: mmc3.xlsx-ST4A-Table_S4_Gene_sets_used_for_scRNAseq_cluster_annotation_and_GSEA_related_to_Figures_3_4_5_S4_S5_and_S6_A_Manually_curated_list_of_genes_for_annotation_of_immune_populations
Genes (90): IL2RA, IFNAR1, CTLA4, IRF9, KLRB1, IL3RA, ZC3HAV1, TNFRSF18, CD68, TYK2, TNFRSF4, SMAD3, JAK1, KLRF1, FCER1A, SELL, EOMES, CCR5, KLRG1, USP18, PTGDR2, NCOR2, CR2, CLEC4C, IL17A, CXCR3, STAT5A, GZMA, SMAD2, APOE, MS4A1, CD3G, CD4, CD74, CD24, CCR6, ISG20, FCGR3B, CD38, CD14, STAT2, IFNAR2, NKG7, FCER2, SOCS1, CD58, CD3E, S1PR1, CD79A, CD27, GZMB, PTPRC, FOXP3, HOPX, CD248, CD28, CD19, BCL6, LAG3, CCR7, ICOS, FCGR3A, SOCS3, CD8A, MKI67, TBX21, CD3D, CXCR5, MZB1, HLA-DPA1, TLR7, ITGAX, RUNX2, GZMK, STAT1, GATA3, MME, PRF1, STAT3, HLA-DRB1, SDC1, CCR4, PDCD1, RORC, PXK, CD8B, KLRC1, TOX, CD69, HLA-DRA

Column: mmc3.xlsx-ST4B-Unnamed_6
Genes (94): HMGB2, MS4A1, THBS1, HLA-DRA, IFIT1, HLA-DQB1, FOSB, MAP3K8, ZEB2, NKTR, FOS, PHLDA1, PARP14, MX1, PRKAR2B, MT-CO2, IFI27, MT-ND2, FOLR3, UTRN, CXCL8, CFD, MS4A7, MT-ND4, FCGR3A, GP9, RGCC, HLA-DQA1, EPSTI1, ETS1, RALGPS2, S100A12, NRGN, ALDH2, AREG, MT-CO3, MT-ATP6, MT-CO1, RNF213, HLA-DRB5, CXCL2, LTB, MTSS1, HLA-DMA, PPBP, APOBEC3A, LY6E, CPVL, TKT, GCA, IL1R2, EEF2, ISG15, HLA-DPB1, CDKN1C, CD74, CD79A, HLA-DPA1, CAVIN2, ALOX5AP, HLA-DRB1, RETN, MYL9, IFITM3, MT-ND3, CD79B, HES4, BANK1, TUBB1, BACH2, NFKBIA, MT-CYB, MAFB, PECAM1, WARS1, JUN, MT-ND5, S100A9, IFI6, IFI44L, CXCL10, GAPDH, PF4, CCL5, MT-ND4L, MT-ND1, ASPH, GNG11, SLC25A37, IFITM1, C1QA, S100A8, RHOC, TCF7L2

Column: mmc3.xlsx-ST4C-Unnamed_6
Genes (140): CXCR3, GZMA, CCL5, MX2, STAT1, CX3CR1, OXNAD1, PELI1, MKI67, RALGPS2, RPL5, KLF6, TYMS, KLRF1, XAF1, TIMP1, RPS13, XCL2, AQP3, PHACTR2, PIM1, AIF1, IL2RB, H1-5, S100A4, LGALS3, ISG15, GNLY, TYROBP, RPS8, AHNAK, STMN1, IKZF2, KLRG1, GAPDH, LYAR, IL32, RPL32, PLP2, IFI44L, EIF2AK2, INPP4B, RPL22, CD8B, CTLA4, ABLIM1, VIM, VCAN, ACTG1, IFI6, NKG7, FOS, CEBPD, DUSP2, LY6E, HLA-DQB1, RTKN2, LGALS1, HLA-DRA, IL7R, GZMH, TRABD2A, EFHD2, LTB, KLRC1, HMGB2, IFIT3, LDLRAP1, CD8A, HLA-DPA1, CST7, MAL, TUBB, CD74, COTL1, NCR3, FCER1G, EEF1B2, S100A9, NFKBIZ, PRF1, NOSIP, TUBA1B, H2AZ1, HLA-DRB1, S100A11, MX1, GZMB, NFKBIA, PFN1, SLC2A3, KLRC3, MT-ND5, KLRD1, GZMK, MAML2, KLRB1, UBALD2, IRF7, OAS1, MT2A, H4C3, S100A8, MT-ND3, SOCS3, CD69, CTSW, CCL4, EEF1G, IL6ST, MT-ND2, MS4A1, CD79A, CD7, MT-ND4, LEF1, SLC4A10, ADTRP, JUN, ARHGAP15, CST3, GATA3, NELL2, IL2RA, HLA-DQA1, FOXP3, LYZ, CCR7, FGFBP2, TTN, ITGB1, TCF7, RPL11, JUNB, ANXA1, GBP5, XCL1, ACTN1, SESN3, ZNF683

Column: mmc3.xlsx-ST4D-Unnamed_6
Genes (90): HVCN1, LGALS1, AHNAK, ITM2C, RPL22, TNFRSF13B, EMP3, GPR183, MT-CO2, FCER2, IL4R, IFITM1, ARHGAP24, S100A10, GAPDH, PPP1R14A, ZEB2, MT-ND4, ANXA2, MX1, HSPB1, ISG15, MT-ND6, SOX4, SCIMP, TCF7, TNFRSF1B, CD1C, MT-ATP6, RPL5, MT-ND3, CD83, RHOB, FCRL5, MT-ND4L, ITGB1, CD69, NEIL1, MARCKS, PLSCR1, RPS13, ACTG1, NFKBIA, IRF7, IFI44L, MT-CYB, CIB1, CD27, IFIT3, CD82, BACH2, MT-ND2, RPS5, CCDC50, PLPP5, COTL1, S100A4, PCDH9, CPNE5, VIM, TAMALIN, RBM38, TCL1A, H1-10, JCHAIN, CRIP1, JUP, COCH, OAS1, RPS27A, IGLL5, MT-ND5, MT-ND1, RPL8, PLD4, XAF1, MT-CO3, FCRL3, FGR, YBX3, IFI6, COL19A1, ACP5, PELI1, FCRL1, HERPUD1, SNX9, BTG1, AIM2, CTSH

Column: mmc3.xlsx-ST4E-Unnamed_6
Genes (127): CAPS, LYPD2, MACF1, CD38, RSPH1, PRF1, PTPN22, C1QA, SLPI, TCF7, MKI67, GSTA1, ID3, CD160, GZMH, KRT19, S100A8, TOP2A, HOPX, RIPOR2, MAF, WFDC2, S100A4, ICOS, JUN, KLRC2, CRTAM, CIMAP3, IL1B, CST3, S100A2, JAML, HMGB2, SCGB1A1, RTKN2, HLA-DPA1, H4C3, NKG7, LY6E, CCL4, TYMS, IFI6, SELL, CCL3, TNF, NR4A2, MX1, LEF1, RPS26, IFNG, ANKRD36C, ITGB1, AGR2, ISG15, MT-ND4, TUBB4B, S100P, HLA-DRA, B3GALT2, NT5C3A, HSPA1B, SPMIP6, CXCL10, HSPA1A, FTL, TMEM190, XCL1, HLA-DRB1, KLF2, RSAD2, IKZF2, G0S2, TSPAN1, CD7, DUSP1, LCN2, AIF1, RNF213, CTLA4, STMN1, SOD2, LTB, C1QB, SH3BGRL3, NUSAP1, PCLAF, MNDA, CD27, C1QC, ANKRD28, CD3G, ISG20, RPLP1, FOSB, CCR6, CCL20, TNFSF10, TYROBP, GPR183, KLRC1, CSF3R, CD28, SERPINB3, IFI27, MT-ND5, CXCL8, GZMK, ZFP36L1, IFI44L, TUBA1B, S100A6, IFIT3, TUBB, CCL5, CIMIP1, KLRB1, ALDH3A1, RORA, TPPP3, BCL2A1, ITGA1, CXCL13, ATP5F1E, NAMPT, GZMB, S100A9, NKTR
